Gene lists read by software from the paper's tables and supplementary files (Rummagene). Names were converted to human gene symbols, whatever the organism studied; row order is not kept.

Genes (43): SLBP CENPA PLK1 TRAIP KLRK1 TIPIN SPC24 DTYMK CDC20 BAK1 MCM3 DDX39A ESR1 TACC3 UBE2T ADRA2B HMGA1 CENPF RBL1 UBE2C KIF2C ASF1B RNASEH2A HES6 ALDOA TCF19 CDCA3 TROAP PPIA LCAT CENPM RFC4 MELK BIRC5 CDCA8 TUBG1 MYBL2 CDC6 SAC3D1 SPC25 CCNF MKI67 PRC1
Column: 12935_2022_2820_MOESM1_ESM.pdf-0-Unnamed_1
Caption: (https://portal.gdc.cancer.gov/, TCGA-HCC dataset) and International Cancer Genome Consortium (ICGC) (https://dcc.icgc.org/, ICGC-HCC dataset). There were 37**1**  Additional file 1: Table S1. Clinical characters of the patients in TCGA-HCC dataset and ICGC-HCC dataset. Table S2. The clinical characters of HCC patients from Clinical Proteomic Tumor Analysis Consortium (CPTAC). Table S3. The gender-age-stage-corrected prognostic effects of the 256 CD5L-AGs in HCC. Table S4. The dysregulations of 28 CD5L-APDGs in TCGA-HCC and ICGC-HCC datasets. Table S5. The comparisons of the immune/stroma infiltrations between HCC tissues and liver controls. Table S6. The correlations of CD5L, LCAT and CDC20 with the infiltrations of the immune and stroma cells in HCC. Table S7. The prognostic effects of the immune and stroma cells correlated with CD5L, LCAT, and/or CDC20 in HCC. Figure S1. Prognostic effects of CD5L, LCAT and CDC20 on HCC OS. (A-B) Significant favorable prognostic effects of CD5L and LCAT on HCC OS in TCGA-HCC dataset. (C) Significant unfavorable prognostic effects of CDC20 on HCC OS in TCGA-HCC dataset. (D-E) Significant favorable prognostic effects of CD5L and LCAT on HCC OS in ICGC-HCC dataset. (F) Significant unfavorable prognostic effects of CDC20 on HCC OS in ICGC-HCC dataset. OS, overall survival; HCC, hepatocellular carcinoma. Kaplan-Meier survival analysis was used and p < 0.05 was considered significant. Figure S2. The correlations of CD5L, LCAT and CDC20 expressions with NK-κB associated genes. Figure S3. The correlations of CD5L, LCAT, and CDC20 with chemokines and chemokine receptors in HCC. Figure S4. Tumor stage proportion comparisons between different HCC datasets. Figure S5. CD5L, LCAT and CDC20 expression comparisons between CPTAC-HCC samples of different stages and normal livers. Figure S6. Correlations of tissue AFP and ALB with serum AFP and ALB in HCC. Figure S7. Subcellular location of CD5L, LCAT and CDC20 in human protein atlas (HPA). Figure S8. Immunohistochemistry staining of CD5L and CDC20 in HCC and liver tissues

Genes (46): SNRPA1 CCT3 PA2G4 STIL KIF18B CCNB2 ORC6 EXO1 UBE2S CCL24 PRKCB E2F1 PIF1 DLGAP5 BUB1B PRIM2 ECT2 CDK1 MCM2 RAD51C NCBP2 EIF2S2 ANLN EZH2 KIF11 UCK2 E2F3 RAC1 FCN1 SNRPB GINS1 CENPE NEK2 CDKN3 NDC80 CFP CR1 KIF23 ERP29 PPM1G TPX2 BUB1 TOP2A GINS2 KLRD1 AURKB
Column: 12935_2022_2820_MOESM1_ESM.pdf-1-KIF4A

Genes (46): CCL4 CCR1 C1S PTGER2 ABCA8 CXCL9 C1QA MARCO CD69 CD8A IL2RB CYB5A ZAP70 AQP9 IL7R ALAS1 CD36 CD38 CD4 TRAT1 IL10RA C1R MT2A SELE PTPRC GZMK CXCR6 FASLG SLAMF7 CYP27A1 PC C1QC LAP3 GLUL SLC6A12 RGN IGSF6 CD247 KCNA3 MTHFD1 ITK ENPEP CDO1 SLC1A2 PRF1 ACSL5
Column: 12935_2022_2820_MOESM1_ESM.pdf-2-FGL2

Genes (46): ANGPTL3 EPHX2 ALDH2 VCAM1 IFNG SERPINC1 AR CYP2E1 PLG CYP2J2 HAO1 TTPA NCR1 MCEE POR EHHADH AKR1D1 GCDH DMD CFI HSD17B4 MBL2 SULT1B1 MASP2 IFIT1 ACAA1 ACOX2 IFIT3 FMO3 G6PC1 SERPING1 LEPR UPB1 CYP1A1 ATOH8 CYP8B1 LEAP2 IRF4 CYP1A2 HSDL2 RBP4 AOX1 F12 GRHPR C8A AMACR
Column: 12935_2022_2820_MOESM1_ESM.pdf-3-SLC27A5

Genes (46): SLC25A3 CLEC5A PROC RAP1GAP MAP1S FGA DCTPP1 SLC23A2 SIRT6 GNB2 ITGA5 GOT2 TRAF2 PRDX5 CA4 RFC2 FGD6 CYP4A22 SLC35B2 ABCA9 XAF1 OPHN1 UPP1 IL11 RBCK1 DCXR TFRC ACSM3 TUBA4A RABIF MMP13 CAT PSMD8 CTSD CYP4A11 ABCA6 POP7 APOA1 BIN1 APOL6 MLYCD CASP6 SNRPA IL10RB P2RX4 ABHD6
Column: 12935_2022_2820_MOESM1_ESM.pdf-4-F9

Genes (24): SLC22A5 EFHC1 LONP1 UBE2L3 MMP11 BPGM SLC35B1 KIF5B CLIP2 HAX1 PSMC4 ADRM1 CYTH2 ENO2 ITGB8 LGALS3 SMOX CHEK2 GINS3 ACOT8 NCAPH2 SNRPD2 S100A10 GSS
Column: 12935_2022_2820_MOESM1_ESM.pdf-5-DYRK2

Genes (28): KIF23 CENPF EXO1 CDKN3 TOP2A BUB1B PRC1 TROAP UBE2C NDC80 BIRC5 AURKB UBE2T ANLN CCNB2 CDCA3 KIF2C MELK CDCA8 E2F1 CENPM CDC20 SPC25 TCF19 TRAIP BUB1 LCAT CENPE
Column: 12935_2022_2820_MOESM1_ESM.pdf-6-Unnamed_0

Paper: PMC9733014
